Paper: PMC6289441 (part 1 of 2)
Gene lists read by software from the paper's tables and supplementary files (Rummagene). Names were converted to human gene symbols, whatever the organism studied; row order is not kept.

Column: pone.0208526.s008.xls-Primer_pairs-Gene
Caption: biological processes or pathways including the cell-cycle (E2F1), translation (EIF2S1 and EIF2AK1-4) (S7 and **S8**)  List of primer pair sequences and antibodies for qPCR and Western blotting analysis used in the study.(XLS)  Click here for additional data file
Genes (21): ACTB, ATM, CCNA2, CCNB1, CCND1, CDK1, CDK2, CDKN1B, CDKN2D, CHEK2, E2F1, E2F2, EIF2AK2, GAPDH, MTOR, PAK2, PCNA, PNPO, PRKAA2, SGK1, TGFB2

Column: pone.0208526.s002.xlsx-TIA1_vs_GFP-ID
Caption: < 0.05 in GFP-TIA1b and GFP-TIARb expressing cells, respectively (Fig 2A and 2E, and **S2 Fig**)  List of differentially expressed genes in GFP-TIA1b-, GFP-TIARb-, and GFP-HuR-expressing FT293 cells compared with GFP-expressing FT293 cells identified by RNA-Seq.(XLSX)  Click here for additional data file
Genes (1527): AARS1, ABCA3, ABCA8, ABCA9, ABCB1, ABHD1, ABI3BP, ABTB1, ABTB3, ACAD11, ACCS, ACE, ACLY, ACOT13, ACP6, ACSBG1, ACTA2, ACTL8, ACTR3B, ACTR3C, ACY1, ADAM21, ADAMTS1, ADAMTS15, ADAMTS17, ADAMTS5, ADCY10, ADCY7, ADCYAP1R1, ADGRA2, ADGRF4, ADGRG6, ADORA2A, AFF2, AFF3, AGA, AGMO, AGTRAP, AK1, AK7, AK8, AKR1B10, AKR1C3, ALDH16A1, ALDH1L1, ALDH1L2, ALDH3B1, ALDH8A1, ALLC, ALOX12B, AMN, AMOT, AMOTL2, AMPD3, AMT, ANGEL1, ANGPT2, ANGPTL2, ANKAR, ANKLE1, ANKMY1, ANKRA2, ANKRD1, ANKRD12, ANKRD18B, ANKRD26, ANKRD29, ANKRD31, ANKRD45, ANKRD53, ANXA1, ANXA6, AOC2, AOC3, APC2, APCDD1, APEH, APLN, APOC1, APOM, AR, ARAP2, ARHGAP22, ARHGAP4, ARHGAP42, ARHGAP45, ARHGEF37, ARL1, ARL10, ARMCX2, ARPIN, ARSG, ASAP3, ASB12, ASB13, ASCL5, ASGR1, ASIC3, ASIC4, ASL, ASPRV1, ASTN2, ATAD3A, ATF2, ATG10, ATOH7, ATOSA, ATOSB, ATP23, ATP2A1, ATP2B3, ATP5MF-PTCD1, ATP5MK, ATP7B, ATP8B3, ATP9A, ATXN10, B3GALNT1, B3GALT1, B3GALT9, B3GAT2, B9D1, BAG1, BAIAP3, BASP1, BAZ2B, BBS4, BCKDHB, BDH1, BEND6, BEST1, BEST2, BICC1, BIVM, BMP2, BMP6, BMPER, BMS1, BNIPL, BPHL, BRME1, BROX, BRSK1, BST2, BTBD19, BTC, BTG3, BZW2, C10orf143, C14orf39, C15orf62, C16orf95, C17orf113, C1QTNF12, C1QTNF2, C1S, C1orf56, C20orf144, C2CD4A, C2orf66, C5AR1, C6orf52, C7orf57, C8G, C8orf33, C8orf34, CA7, CABCOCO1, CABP4, CACNA1G, CACNB1, CACNG8, CADPS, CALCB, CALCRL, CAMK1D, CAMK2B, CAMKK1, CARD9, CARF, CARMIL3, CASD1, CASP3, CASS4, CATSPERT, CCDC171, CCDC18, CCDC191, CCDC200, CCDC24, CCER2, CCL2, CCM2, CCNB1IP1, CCND2, CCNP, CCR10, CCR4, CD14, CD24, CD38, CD53, CD6, CD70, CD72, CD79A, CD99L2, CDA, CDC42EP5, CDH23, CDH26, CDH3, CDK14, CDK5R2, CDK5RAP3, CDKN2D, CEACAM19, CEACAM20, CEBPD, CEBPE, CELF3, CELSR1, CEMIP, CERCAM, CFAP251, CFAP263, CFAP300, CFAP418, CFAP53, CFAP54, CFAP70, CFAP92, CGN, CHCHD4, CHCHD5, CHDH, CHML, CHMP5, CHP2, CHPF2, CHRDL1, CHRM3, CHST6, CHSY3, CIP2A, CLASRP, CLBA1, CLCN1, CLDN9, CLEC18B, CLGN, CLIP4, CLN6, CLSTN2, CLTCL1, CLYBL, CMC1, CMIP, CMKLR2, CNIH2, CNKSR2, CNN1, CNN3, CNNM4, COG1, COL11A2, COL12A1, COL2A1, COL4A3, COL4A5, COL5A2, COL7A1, COL8A1, COL9A2, COLGALT2, COLQ, COMTD1, COQ2, COQ9, CORIN, CPA4, CPEB2, CPEB4, CPLX4, CPNE7, CPS1, CPSF3, CPT1B, CPT2, CR2, CRABP1, CREBRF, CRISPLD2, CROT, CRYL1, CSDC2, CSE1L, CSKMT, CSMD2, CSRNP3, CTSH, CUBN, CUX2, CWF19L2, CX3CR1, CXCL11, CXCL8, CYBB, CYP26A1, CYP27A1, CYP2C18, CYP2E1, CYP2J2, CYP2U1, CYP3A5, CYP4X1, CYRIA, D2HGDH, DBF4B, DCAF17, DCAF4, DCAKD, DCT, DDN, DDR2, DDX19B, DDX25, DDX4, DDX54, DECR2, DENND3, DEPTOR, DESI1, DGCR2, DGKI, DGLUCY, DHCR24, DHDH, DHODH, DHRS2, DHRS4, DHRS4L2, DHTKD1, DHX35, DIRAS2, DKK1, DLG4, DLGAP1, DLGAP2, DMKN, DMRTA2, DNA2, DNAAF1, DNAH1, DNAH10, DNAH2, DNAH3, DNAJB4, DNAJB9, DNALI1, DNASE1L1, DPH1, DPH6, DPY19L2, DRC10, DRC11L, DRC2, DRC5, DSCAM, DUS2, DUSP1, DUSP8, DYNC2I2, DYNLT2B, DYSF, E2F2, E2F5, EARS2, EBF1, ECHDC2, ECM1, ECT2L, EDA2R, EDNRB, EEF2KMT, EEFSEC, EFCAB10, EFCAB12, EFCAB13, EFCAB6, EFCAB8, EFNA2, EGLN3, EIF2B3, EIF2D, EIF3C, EIF3CL, EIF4A2, EIF4EBP2, ELAPOR1, ELAVL3, ELFN1, ELP6, EMILIN2, EML5, ENKD1, ENKUR, ENO4, ENOPH1, ENOSF1, ENPP2, EOMES, EPHA10, EPHA5, EPHB1, EPHB6, EPHX2, EPM2A, ERCC6, ERICH2, ERLIN2, ERVMER34-1, ESPNL, ESRP2, ETNK1, ETNPPL, ETV1, ETV4, ETV7, EVA1B, EXD1, EYA1, F13B, FADS2, FAH, FAM149B1, FAM163A, FAM177B, FAM184B, FAM194C, FAM216A, FAM229A, FAM234A, FAM3A, FAM86B1, FAM86B2, FAR2, FASN, FAXDC2, FBF1, FBXL22, FBXL7, FBXO36, FBXO4, FBXO43, FBXO6, FBXO8, FBXW8, FCGR2A, FCHSD1, FEZF2, FGF11, FGF17, FGF19, FGF5, FGFBP3, FGL2, FHIT, FIBCD1, FILIP1L, FLNC, FLRT3, FNDC7, FNIP1, FOXD4L1, FOXE1, FOXH1, FREY1, FRK, FRMD3, FRZB, FSCN3, FSTL1, FSTL5, FTCDNL1, FUBP1, FUT3, FUT7, FXYD5, G0S2, G6PC3, GAA, GABPA, GABRA5, GABRR2, GAL3ST4, GALNT18, GALNT6, GALNTL6, GARIN1A, GBA1, GBGT1, GCAT, GCM1, GCSH, GDAP1L1, GFAP, GFRA3, GGT1, GIPC3, GIPR, GJA1, GJB7, GJC2, GK, GK3, GLB1L2, GLG1, GLIPR1, GLIS1, GLMN, GLP2R, GLS2, GLT1D1, GLYCTK, GNAT2, GNG4, GNPDA2, GOLGA7B, GOLGA8R, GOT2, GPATCH11, GPD1, GPM6A, GPNMB, GPR135, GPR156, GPR162, GPR179, GPR35, GPR83, GPRASP1, GPSM3, GPX3, GRHL1, GRHL3, GRIP2, GRK1, GRM2, GRM4, GSAP, GSS, GSTP1, GSTZ1, GTF2IRD2, GUCA1B, GVQW3, GZMM, H2BC5, H4C16, H6PD, HAAO, HACD1, HACD4, HADH, HAP1, HAUS4, HAVCR2, HBEGF, HBP1, HBZ, HCRTR2, HDAC6, HDHD2, HDX, HEATR1, HELZ2, HEMK2, HERC6, HGF, HHIP, HIVEP1, HK1, HMGCL, HMGCLL1, HMGCS1, HMSD, HNF4G, HNMT, HNRNPDL, HOOK1, HOXD1, HOXD8, HOXD9, HPSE, HSD17B4, HSD17B7, HSD17B8, HSDL2, HSPA12A, HSPA1L, HSPB1, HSPG2, HTR1B, HTR1D, HTRA1, HTRA3, HYKK, HYLS1, IAH1, IDH2, IDI1, IDNK, IFI16, IFI27, IFITM10, IFT27, IFT52, IGDCC4, IGFALS, IGFBP3, IGFBPL1, IGLON5, IGSF10, IKBKE, IKZF3, IL11, IL12RB2, IL13RA2, IL15RA, IL1A, IL33, IMPG2, INAVA, INHBE, INO80D, INTS13, IPCEF1, IQCH, IRF9, IRGQ, ISL1, ISLR2, ITGA10, ITGA3, ITGA8, ITGAM, ITGB1BP2, ITGB3, ITGB8, ITPA, ITPR2, IZUMO4, JUND, KATNB1, KATNBL1, KCNA4, KCNAB3, KCNB1, KCND2, KCNE4, KCNE5, KCNG1, KCNMB4, KCNQ1, KCNQ5, KCTD16, KCTD19, KCTD7, KDF1, KIAA1549L, KICS2, KIF5A, KIF6, KIFC3, KLF11, KLF15, KLHDC9, KLHL24, KLHL28, KLHL31, KLHL38, KLK1, KRT222, KRTAP19-1, KRTAP19-5, KRTAP21-2, KYAT3, L1CAM, LAMB1, LAMC2, LAMC3, LANCL3, LAPTM4A, LARS2, LAS1L, LATS2, LCN12, LDAF1, LDHD, LGI1, LGI4, LGR6, LHFPL4, LHPP, LIAT1, LIG1, LIPG, LIPH, LIPI, LIPT2, LMCD1, LMF2, LMOD1, LNX1, LOC102724159, LOXL4, LPAR3, LPCAT3, LPL, LRCH2, LRMDA, LRP1B, LRP2BP, LRP8, LRRC20, LRRC37A3, LRRC3C, LRRC43, LRRC46, LRRC4B, LRRC66, LRRC7, LRRC75B, LRRIQ1, LRRK2, LRRN2, LRRN4CL, LSAMP, LSS, LUC7L, LUM, LYRM9, LZTS1, MAB21L2, MACROD1, MAFA, MAGEB6, MAGEE1, MAGEH1, MAGOHB, MAMDC4, MAP3K7CL, MAPK10, MAPK15, MAPK4, MASP2, MATCAP1, MATN3, MBLAC2, MBNL2, MBNL3, MDH1B, MECR, MED22, MED30, MEF2D, MEGF11, MEIOC, MEIOSIN, MEOX1, METTL3, MEX3D, MGAM, MGAM2, MGMT, MGST1, MICAL2, MICB, MICU3, MID1, MIER1, MIF4GD, MIPEP, MKS1, MLKL, MLXIPL, MLYCD, MMAB, MMP15, MMP2, MMP23B, MNS1, MOBP, MOCOS, MORC4, MORN4, MPI, MRC2, MRM1, MRPL12, MRPL21, MRPL30, MRPS25, MST1R, MT1F, MT1X, MTBP, MTG1, MTHFSD, MTR, MUC20, MUTYH, MVK, MXD3, MYC, MYH15, MYH3, MYLK, MYO15A, MYO1A, MYO5B, MYO5C, MYOCD, MYOM1, MYOM2, MYOZ1, MYPN, MYRFL, NACAD, NAE1, NAGLU, NALF1, NAP1L2, NAP1L3, NAT10, NCAM1, NCAN, NCBP1, NCKAP1L, NCKAP5, NCOR2, NDNF, NDRG1, NDUFA3, NDUFV2, NDUFV3, NECTIN3, NEDD9, NEFH, NEK8, NELL1, NEURL1B, NEUROG2, NFASC, NGLY1, NHLH1, NIBAN3, NID2, NIPSNAP2, NIT2, NKAIN1, NKX1-2, NKX2-8, NKX6-2, NLN, NLRC3, NLRP11, NLRP14, NME2, NME5, NMRK1, NOC3L, NOL12, NOL4, NOL6, NOS2, NOTCH4, NPC1L1, NPHP4, NPL, NPM3, NPR1, NPR2, NPR3, NPRL3, NR1H3, NR2E3, NR2F1, NRDC, NRIP1, NRL, NRP1, NRROS, NSG2, NT5E, NT5M, NTN1, NTN5, NTS, NUCKS1, NUDCD3, NUDT16, NUDT18, NUDT7, NUDT8, NUGGC, NUP210, NUTM2A, NUTM2B, NUTM2D, NUTM2E, NXPH2, NYAP1, OAS3, OGDH, OGDHL, OLIG1, OPRD1, OR2A4, OR2A7, OSBP2, OSGEP, OSMR, OTUD6B, OVOL2, OXCT1, OXER1, P2RX2, P2RX6, PABPC4L, PACRG, PADI2, PAK3, PALD1, PAPLN, PAPPA, PARM1, PARP10, PARP3, PARVB, PBLD, PCCA, PCDH10, PCDH8, PCDHB15, PCDHB2, PCDHGA10, PCDHGB5, PCDHGB7, PCDHGC5, PCED1A, PCK2, PCP4L1, PCSK2, PCSK7, PCYOX1L, PDE2A, PDE6G, PDF, PEAR1, PECAM1, PECR, PERM1, PEX11G, PEX26, PEX5L, PFAS, PFKL, PGM5, PGR, PHC1, PHEX, PHLDA2, PHYHD1, PIANP, PIEZO2, PIK3CG, PILRA, PIP5KL1, PIR, PIWIL4, PLA2G3, PLA2G4A, PLA2G7, PLAAT1, PLAUR, PLCB2, PLCG2, PLCH1, PLCL1, PLEKHA6, PLEKHD1, PLEKHG4, PLEKHH1, PLEKHM3, PLEKHS1, PLIN2, PLIN4, PLLP, PLPP2, PLPP6, PLPPR3, PLXNA2, PMFBP1, PNPLA1, PNPLA3, PNPLA7, PNPO, PODNL1, POLA1, POLN, PORCN, POU2AF3, POU2F2, PPA2, PPCDC, PPEF1, PPFIA2, PPIL6, PPM1E, PPP1R14A, PPP1R3E, PPP1R3F, PRDM5, PRKACB, PRMT3, PRODH, PROK1, PRPF40B, PRSS16, PSEN2, PSKH1, PSME3, PTAFR, PTCHD1, PTGER3, PTGES3L, PTGFR, PTGR1, PTHLH, PTP4A3, PTPN9, PTPRH, PTPRN, PTPRO, PTPRR, PUM3, PWP2, PYCR3, PYGM, QPCT, QRICH2, R3HDM2, RAB17, RAB26, RAB32, RAB33A, RAB36, RAB6B, RAC3, RAD52, RADIL, RAI2, RALGAPA2, RARB, RASA4, RASA4B, RASAL1, RASD1, RASGRP1, RASGRP3, RASSF4, RASSF9, RBM11, RBM48, RCBTB2, RENBP, RERG, RETREG1, RFPL4A, RFPL4AL1, RFPL4B, RFT1, RGS16, RGS5, RHAG, RHBDF2, RHBDL1, RHOH, RHPN1, RIBC1, RIDA, RIGI, RIMBP2, RIN3, RIPPLY3, RIT1, RLN2, RNF112, RNF180, RNF223, RNLS, RORB, RPH3AL, RPL22L1, RPL36A, RPL39L, RPL3L, RPLP2, RPP25, RPRML, RPS6KA2, RPS6KB2, RRP12, RRP9, RRS1, RSPH1, RSPH10B, RSPH10B2, RSPH14, RSPH4A, RSPH9, RSPO4, RTKN, RUSF1, RUVBL1, RWDD2B, S100A4, S1PR5, SACK1C, SACK1E, SAMD12, SAMD15, SAMD8, SART3, SAXO2, SBSN, SCARB1, SCG5, SCMH1, SCML1, SCN11A, SDSL, SELENOI, SELENOP, SELPLG, SEMA3C, SEMA3D, SEMA3E, SEMA3F, SEMA4F, SEMA4G, SEMA5B, SEPTIN12, SERPINC1, SERPINF1, SERPINF2, SEZ6L, SFRP5, SFT2D3, SFXN2, SFXN4, SGCE, SGK1, SH2D5, SHANK1, SHC4, SHISA7, SHISAL2B, SHPK, SIAE, SIGLEC1, SKA1, SLC15A1, SLC16A11, SLC16A12, SLC16A7, SLC16A9, SLC17A7, SLC1A1, SLC22A17, SLC22A31, SLC25A1, SLC25A10, SLC25A27, SLC25A29, SLC26A1, SLC26A8, SLC29A2, SLC2A10, SLC35G5, SLC36A4, SLC37A4, SLC38A10, SLC38A4, SLC43A1, SLC46A1, SLC4A2, SLC4A3, SLC4A7, SLC5A3, SLC5A5, SLC66A3, SLC6A13, SLC6A16, SLC6A20, SLC6A6, SLC7A11, SLC7A3, SLC7A6, SLC7A9, SLC8A2, SLC9C2, SLC9D1, SLCO2A1, SLCO4A1, SLCO4C1, SLIT3, SLITRK3, SMIM10, SMIM19, SMIM47, SMPDL3A, SNAI2, SNORC, SNTB1, SOCS1, SOCS3, SOHLH2, SOWAHB, SOX21, SPACA6, SPACA9, SPACDR, SPARC, SPATA17, SPATA20, SPEF1, SPEF2, SPIB, SPMAP1, SPON1, SPRED3, SPTBN2, SQLE, SRBD1, SRD5A2, SRD5A3, SREBF2, SRL, SRPX, SRRM1, SRRM3, SRRT, SSTR1, ST3GAL3, ST6GAL1, ST8SIA5, STAMBPL1, STAR, STARD6, STAT1, STK17B, STK31, STK36, STMN4, STOX1, STRC, STXBP6, SUCLG1, SULT1C4, SULT2A1, SULT2B1, SULT4A1, SUMF2, SYF2, SYN2, SYNE4, SYNGR3, SYNPO2L, SYT1, SYT11, SYT4, SYTL1, TAB1, TAC1, TAF15, TAL1, TAMM41, TANGO6, TARS2, TAS1R3, TAS2R4, TAS2R5, TBC1D8B, TBX15, TBX6, TBXAS1, TCAF1, TCAP, TCERG1L, TCHH, TCTN1, TELO2, TENM1, TENM4, TENT5B, TERT, TES, TFAP2E, TFB1M, TFPI, TGFA, TGFB2, TGOLN2, THAP10, THBS2, THBS4, THNSL1, THNSL2, THTPA, TIA1, TIGD4, TIMELESS, TIMM23B, TINCR, TKFC, TLCD1, TLCD3B, TLE5, TMC5, TMCO4, TMEFF2, TMEM119, TMEM150A, TMEM151A, TMEM160, TMEM169, TMEM171, TMEM177, TMEM187, TMEM218, TMEM220, TMEM231, TMEM26, TMEM260, TMEM271, TMEM38A, TMEM42, TMEM53, TMEM62, TMPRSS5, TMSB15B, TMSB15C, TMSB4X, TMTC4, TNFRSF10D, TNFRSF12A, TNFRSF25, TNFRSF9, TNFSF4, TNNT1, TNRC6B, TNXB, TOMM20, TP53INP1, TPCN1, TPCN2, TPH1, TPP1, TPST1, TRAF5, TRAPPC5, TRAPPC6A, TRAPPC9, TRDMT1, TRIB1, TRIL, TRIM10, TRIM45, TRIM47, TRIM73, TRIM74, TRIP10, TRMT5, TRNT1, TRPM3, TRPS1, TRPV2, TSC22D3, TSEN15, TSEN2, TSPAN2, TSPOAP1, TSSK3, TTC12, TTC17, TTC39B, TTF2, TTLL12, TTYH1, TUBA8, TUBGCP5, TUSC1, TXK, TXNIP, TXNRD3, TYSND1, UBA52, UBA7, UBAP1L, UBE2A, UBE2H, UBE2L6, UBE2QL1, UBE2V2, UBL3, UBN2, UCP2, UFD1, UGT3A2, ULK2, UNC5A, UNKL, UPK1A, URB1, UROS, USP13, USP28, USP37, USP51, VARS1, VAT1L, VAX2, VEPH1, VGLL2, VIPR1, VSIG1, VSX1, VXN, WDR4, WDR47, WDR59, WDR77, WDR88, WDR93, WDSUB1, WFIKKN1, WFIKKN2, WIF1, WNT10B, WNT2, WNT2B, WNT5B, WNT8B, WNT9A, WWOX, XK, XKR5, XKR9, YBX2, YBX3, YDJC, YIF1A, YPEL3, YPEL5, YY2, ZBBX, ZBED6, ZBTB12, ZC3H6, ZDHHC1, ZDHHC17, ZEB2, ZFP2, ZFP36, ZFX, ZIC3, ZMAT1, ZMAT3, ZNF107, ZNF112, ZNF19, ZNF208, ZNF248, ZNF264, ZNF28, ZNF354C, ZNF367, ZNF43, ZNF439, ZNF442, ZNF454, ZNF467, ZNF488, ZNF492, ZNF501, ZNF502, ZNF534, ZNF560, ZNF578, ZNF608, ZNF610, ZNF671, ZNF676, ZNF688, ZNF699, ZNF726, ZNF728, ZNF730, ZNF737, ZNF738, ZNF805, ZNF813, ZNF814, ZNF829, ZNF839, ZNF862, ZNF878, ZNF880, ZNF90, ZNF92, ZNF93, ZNF98, ZSCAN10, ZSWIM5

Column: pone.0208526.s002.xlsx-TIA1_vs_GFP-Gene_Symbol
Genes (1531): AARS1, ABCA3, ABCA8, ABCA9, ABCB1, ABHD1, ABI3BP, ABTB1, ABTB3, ACAD11, ACCS, ACE, ACLY, ACOT13, ACP6, ACSBG1, ACTA2, ACTL8, ACTR3B, ACTR3C, ACY1, ADAM21, ADAMTS1, ADAMTS15, ADAMTS17, ADAMTS5, ADCY10, ADCY7, ADCYAP1R1, ADGRA2, ADGRF4, ADGRG6, ADORA2A, AFF2, AFF3, AGA, AGMO, AGTRAP, AK1, AK7, AK8, AKR1B10, AKR1C3, ALDH16A1, ALDH1L1, ALDH1L2, ALDH3B1, ALDH8A1, ALLC, ALOX12B, AMN, AMOT, AMOTL2, AMPD3, AMT, ANGEL1, ANGPT2, ANGPTL2, ANKAR, ANKLE1, ANKMY1, ANKRA2, ANKRD1, ANKRD12, ANKRD18B, ANKRD26, ANKRD29, ANKRD31, ANKRD45, ANKRD53, ANXA1, ANXA6, AOC2, AOC3, APC2, APCDD1, APEH, APLN, APOC1, APOM, AR, ARAP2, ARHGAP22, ARHGAP4, ARHGAP42, ARHGAP45, ARHGEF37, ARL1, ARL10, ARMCX2, ARPIN, ARSG, ASAP3, ASB12, ASB13, ASCL5, ASGR1, ASIC3, ASIC4, ASL, ASPRV1, ASTN2, ATAD3A, ATF2, ATG10, ATOH7, ATOSA, ATOSB, ATP23, ATP2A1, ATP2B3, ATP5MF-PTCD1, ATP5MK, ATP7B, ATP8B3, ATP9A, ATXN10, B3GALNT1, B3GALT1, B3GAT2, B9D1, BAG1, BAIAP3, BASP1, BAZ2B, BBS4, BCKDHB, BDH1, BEND6, BEST1, BEST2, BICC1, BIVM, BMP2, BMP6, BMPER, BMS1, BNIPL, BPHL, BRME1, BROX, BRSK1, BST2, BTBD19, BTC, BTG3, BZW2, C10orf143, C14orf39, C15orf62, C16orf95, C1QTNF12, C1QTNF2, C1S, C1orf56, C20orf144, C2CD4A, C2orf66, C5AR1, C6orf52, C7orf57, C8G, C8orf33, C8orf34, CA7, CABCOCO1, CABIN1, CABP4, CACNA1G, CACNB1, CACNG8, CADPS, CALCB, CALCRL, CAMK1D, CAMK2B, CAMKK1, CARD9, CARF, CARMIL3, CASD1, CASP3, CASS4, CATSPERT, CCDC171, CCDC18, CCDC191, CCDC200, CCDC24, CCER2, CCL2, CCM2, CCNB1IP1, CCND2, CCNP, CCR10, CCR4, CD14, CD24, CD38, CD53, CD6, CD70, CD72, CD79A, CD99L2, CDA, CDC42EP5, CDH23, CDH26, CDH3, CDK14, CDK5R2, CDK5RAP3, CDKN2D, CEACAM19, CEACAM20, CEBPD, CEBPE, CELF3, CELSR1, CEMIP, CERCAM, CFAP251, CFAP263, CFAP300, CFAP418, CFAP53, CFAP54, CFAP70, CFAP92, CGN, CHAF1A, CHCHD4, CHCHD5, CHDH, CHML, CHMP5, CHP2, CHPF2, CHRDL1, CHRM3, CHST6, CHSY3, CIP2A, CLASRP, CLBA1, CLCN1, CLDN9, CLEC18B, CLGN, CLIP4, CLN6, CLSTN2, CLTCL1, CLYBL, CMC1, CMIP, CMKLR2, CNIH2, CNKSR2, CNN1, CNN3, CNNM4, COG1, COL11A2, COL12A1, COL2A1, COL4A3, COL4A5, COL5A2, COL7A1, COL8A1, COL9A2, COLGALT2, COLQ, COMTD1, COQ2, COQ9, CORIN, CPA4, CPEB2, CPEB4, CPLX4, CPNE7, CPS1, CPSF3, CPT1B, CPT2, CR2, CRABP1, CREBRF, CRISPLD2, CROT, CRYBB2, CRYL1, CSDC2, CSE1L, CSKMT, CSMD2, CSRNP3, CTSH, CUBN, CUX2, CWF19L2, CX3CR1, CXCL11, CXCL8, CYBB, CYP26A1, CYP27A1, CYP2C18, CYP2E1, CYP2J2, CYP2U1, CYP3A5, CYP4X1, CYRIA, D2HGDH, DBF4B, DCAF17, DCAF4, DCAKD, DCT, DDN, DDR2, DDX19B, DDX25, DDX4, DDX54, DECR2, DENND3, DEPTOR, DESI1, DGCR2, DGKI, DGLUCY, DHCR24, DHDH, DHODH, DHRS2, DHRS4, DHRS4L2, DHTKD1, DHX35, DIRAS2, DKK1, DLG4, DLGAP1, DLGAP2, DMKN, DMRTA2, DNA2, DNAAF1, DNAH1, DNAH10, DNAH2, DNAH3, DNAJB4, DNAJB9, DNALI1, DNASE1L1, DPH1, DPH6, DPY19L2, DRC10, DRC11L, DRC2, DRC5, DSCAM, DUS2, DUSP1, DUSP8, DYNC2I2, DYNLT2B, DYSF, E2F2, E2F5, EARS2, EBF1, ECHDC2, ECM1, ECT2L, EDA2R, EDNRB, EEF2KMT, EEFSEC, EFCAB10, EFCAB12, EFCAB13, EFCAB6, EFCAB8, EFNA2, EGLN3, EIF2B3, EIF2D, EIF3C, EIF3CL, EIF4A2, EIF4EBP2, ELAPOR1, ELAVL3, ELFN1, ELP6, EMILIN2, EML5, ENKD1, ENKUR, ENO4, ENOPH1, ENOSF1, ENPP2, EOMES, EPHA10, EPHA5, EPHB1, EPHB6, EPHX2, EPM2A, ERCC6, ERICH2, ERLIN2, ERVMER34-1, ESPNL, ESRP2, ETNK1, ETNPPL, ETV1, ETV4, ETV7, EVA1B, EXD1, EYA1, F13B, FADS2, FAH, FAM149B1, FAM163A, FAM177B, FAM184B, FAM194C, FAM216A, FAM229A, FAM234A, FAM3A, FAM86B1, FAM86B2, FAR2, FASN, FAXDC2, FBF1, FBXL22, FBXL7, FBXO36, FBXO4, FBXO43, FBXO6, FBXO8, FBXW8, FCGR2A, FCHSD1, FEZF2, FGF11, FGF17, FGF19, FGF5, FGFBP3, FGL2, FHIT, FIBCD1, FILIP1L, FLNC, FLRT3, FNDC7, FNIP1, FOXD4L1, FOXE1, FOXH1, FREY1, FRK, FRMD3, FRZB, FSCN3, FSTL1, FSTL5, FTCDNL1, FUBP1, FUT3, FUT7, FXYD5, G0S2, G6PC3, GAA, GABPA, GABRA5, GABRR2, GAL3ST4, GALNT18, GALNT6, GALNTL6, GARIN1A, GBA1, GBGT1, GCAT, GCM1, GCSH, GDAP1L1, GFAP, GFRA3, GGT1, GIPC3, GIPR, GJA1, GJB7, GJC1, GJC2, GK, GLB1L2, GLG1, GLIPR1, GLIS1, GLMN, GLP2R, GLS2, GLT1D1, GLYCTK, GNAT2, GNG4, GNPDA2, GOLGA7B, GOLGA8R, GOT2, GPATCH11, GPD1, GPM6A, GPNMB, GPR135, GPR156, GPR162, GPR179, GPR35, GPR83, GPRASP1, GPSM3, GPX3, GRHL1, GRHL3, GRIP2, GRK1, GRM2, GRM4, GSAP, GSE1, GSS, GSTP1, GSTZ1, GTF2IRD2, GUCA1B, GZMM, H2BC5, H4C16, H6PD, HAAO, HACD1, HACD4, HADH, HAP1, HAUS4, HAVCR2, HBEGF, HBP1, HBZ, HCRTR2, HDAC6, HDHD2, HDX, HEATR1, HELZ2, HEMK2, HERC6, HGF, HHIP, HIVEP1, HK1, HMGCL, HMGCLL1, HMGCS1, HMSD, HNF4G, HNMT, HNRNPDL, HOMEZ, HOOK1, HOXD1, HOXD8, HOXD9, HPSE, HSD17B4, HSD17B7, HSD17B8, HSDL2, HSPA12A, HSPA1L, HSPB1, HSPG2, HTR1B, HTR1D, HTRA1, HTRA3, HYKK, HYLS1, IAH1, IDH2, IDI1, IDNK, IFI16, IFI27, IFITM10, IFT27, IFT52, IGDCC4, IGFALS, IGFBP3, IGFBPL1, IGLON5, IGSF10, IKBKE, IKZF3, IL11, IL12RB2, IL13RA2, IL15RA, IL1A, IL33, IMPG2, INAVA, INHBE, INO80D, INTS13, IPCEF1, IQCH, IRF9, IRGQ, ISL1, ISLR2, ITGA10, ITGA3, ITGA8, ITGAM, ITGB1BP2, ITGB3, ITGB8, ITPA, ITPR2, IZUMO4, JUND, KATNB1, KATNBL1, KCNA4, KCNAB3, KCNB1, KCND2, KCNE4, KCNE5, KCNG1, KCNMB4, KCNQ1, KCNQ5, KCTD16, KCTD19, KCTD7, KDF1, KIAA1549L, KICS2, KIF5A, KIF6, KIFC3, KLF11, KLF15, KLHDC9, KLHL24, KLHL28, KLHL31, KLHL38, KLK1, KRT222, KRTAP19-1, KRTAP19-5, KRTAP21-2, KYAT3, L1CAM, LAMB1, LAMC2, LAMC3, LANCL3, LAPTM4A, LARS2, LAS1L, LATS2, LCN12, LDAF1, LDHD, LGI1, LGI4, LGR6, LHFPL4, LHPP, LIAT1, LIG1, LIPG, LIPH, LIPI, LIPT2, LMCD1, LMF2, LMOD1, LNX1, LOXL4, LPAR3, LPCAT3, LPL, LRCH2, LRMDA, LRP1B, LRP2BP, LRP8, LRRC20, LRRC37A3, LRRC3C, LRRC43, LRRC46, LRRC4B, LRRC66, LRRC7, LRRC75B, LRRIQ1, LRRK2, LRRN2, LRRN4CL, LSAMP, LSS, LUC7L, LUM, LYRM9, LZTS1, MAB21L2, MACROD1, MAFA, MAGEB6, MAGEE1, MAGEH1, MAGOHB, MAMDC4, MAP3K7CL, MAPK10, MAPK15, MAPK4, MASP2, MATCAP1, MATN3, MBLAC2, MBNL2, MBNL3, MDH1B, MECR, MED22, MED30, MEF2D, MEGF11, MEIOC, MEIOSIN, MEOX1, METTL3, MEX3D, MGAM, MGAM2, MGMT, MGST1, MICAL2, MICB, MICU3, MID1, MIER1, MIF4GD, MIPEP, MKS1, MLKL, MLXIPL, MLYCD, MMAB, MMP15, MMP2, MMP23B, MNS1, MOBP, MOCOS, MORC4, MORN4, MPI, MRC2, MRM1, MRPL12, MRPL21, MRPL30, MRPS25, MST1R, MT1F, MT1X, MTBP, MTG1, MTHFSD, MTR, MUC20, MUTYH, MVK, MXD3, MYC, MYH15, MYH3, MYLK, MYO15A, MYO1A, MYO5B, MYO5C, MYOCD, MYOM1, MYOM2, MYOZ1, MYPN, MYRFL, NACAD, NAE1, NAGLU, NALF1, NAP1L2, NAP1L3, NAT10, NCAM1, NCAN, NCBP1, NCKAP1L, NCKAP5, NCOR2, NDNF, NDRG1, NDUFA3, NDUFV2, NDUFV3, NECTIN3, NEDD9, NEFH, NEK8, NELL1, NEURL1B, NEUROG2, NFASC, NGLY1, NHLH1, NIBAN3, NID2, NIPSNAP2, NIT2, NKAIN1, NKX1-2, NKX2-8, NKX6-2, NLN, NLRC3, NLRP11, NLRP14, NME1-NME2, NME5, NMRK1, NOC3L, NOL12, NOL4, NOL6, NOS2, NOTCH4, NPC1L1, NPEPL1, NPHP4, NPL, NPM3, NPR1, NPR2, NPR3, NPRL3, NR1H3, NR2E3, NR2F1, NRDC, NRIP1, NRL, NRP1, NRROS, NSG2, NT5E, NT5M, NTN1, NTN5, NTS, NUCKS1, NUDCD3, NUDT16, NUDT18, NUDT7, NUDT8, NUGGC, NUP210, NUTM2A, NUTM2B, NUTM2D, NUTM2E, NXPH2, NYAP1, OAS3, OGDH, OGDHL, OLIG1, OPRD1, OR2A4, OR2A7, OSBP2, OSGEP, OSMR, OTUD6B, OVOL2, OXCT1, OXER1, P2RX2, P2RX6, PABPC4L, PACRG, PADI2, PAK3, PALD1, PAPLN, PAPPA, PARM1, PARP10, PARP3, PARVB, PBLD, PCBP3, PCCA, PCDH10, PCDH8, PCDHB15, PCDHB2, PCDHGA10, PCDHGB5, PCDHGB7, PCDHGC5, PCED1A, PCK2, PCP4L1, PCSK2, PCSK7, PCYOX1L, PDE2A, PDE6G, PDF, PEAR1, PECAM1, PECR, PERM1, PEX11G, PEX26, PEX5L, PFAS, PFKL, PGM5, PGR, PHC1, PHEX, PHLDA2, PHYHD1, PIANP, PIEZO2, PIK3CG, PILRA, PIP5KL1, PIR, PIWIL4, PLA2G3, PLA2G4A, PLA2G7, PLAAT1, PLAUR, PLCB2, PLCG2, PLCH1, PLCL1, PLEKHA6, PLEKHD1, PLEKHG4, PLEKHH1, PLEKHM3, PLEKHS1, PLIN2, PLIN4, PLLP, PLPP2, PLPP6, PLPPR3, PLXNA2, PMFBP1, PNPLA1, PNPLA3, PNPLA7, PNPO, PODNL1, POLA1, POLN, PORCN, POU2AF3, POU2F2, PPA2, PPCDC, PPEF1, PPFIA2, PPIL6, PPM1E, PPP1R14A, PPP1R3E, PPP1R3F, PRDM5, PRKACB, PRMT3, PRODH, PROK1, PRPF40B, PRSS16, PSEN2, PSKH1, PSME3, PTAFR, PTCHD1, PTGER3, PTGES3L, PTGFR, PTGR1, PTHLH, PTP4A3, PTPN9, PTPRH, PTPRN, PTPRO, PTPRR, PUM3, PWP2, PYCR3, PYGM, QPCT, QRICH2, R3HDM2, RAB17, RAB26, RAB32, RAB33A, RAB36, RAB6B, RAC3, RAD52, RADIL, RAI2, RALGAPA2, RARB, RASA4, RASA4B, RASAL1, RASD1, RASGRP1, RASGRP3, RASSF4, RASSF9, RBM11, RBM48, RCBTB2, RENBP, RERG, RETREG1, RFLNA, RFPL4A, RFPL4AL1, RFPL4B, RFT1, RGS16, RGS5, RHAG, RHBDF2, RHBDL1, RHOH, RHPN1, RIBC1, RIDA, RIGI, RIMBP2, RIN3, RIPPLY3, RIT1, RLN2, RNF112, RNF180, RNF223, RNLS, RORB, RPH3AL, RPL22L1, RPL36A, RPL39L, RPL3L, RPLP2, RPP25, RPRML, RPS6KA2, RPS6KB2, RRM2, RRP12, RRP9, RRS1, RSPH1, RSPH10B, RSPH10B2, RSPH14, RSPH4A, RSPH9, RSPO4, RTKN, RUSF1, RUVBL1, RWDD2B, S100A4, S1PR5, SACK1C, SACK1E, SAMD12, SAMD15, SAMD8, SART3, SAXO2, SBSN, SCARB1, SCG5, SCMH1, SCML1, SCN11A, SDSL, SELENOI, SELENOP, SELPLG, SEMA3C, SEMA3D, SEMA3E, SEMA3F, SEMA4F, SEMA4G, SEMA5B, SEPTIN12, SERPINC1, SERPINF1, SERPINF2, SEZ6L, SFRP5, SFT2D3, SFXN2, SFXN4, SGCE, SGK1, SH2D5, SHANK1, SHC4, SHISA7, SHISAL2B, SHPK, SIAE, SIGLEC1, SKA1, SLC15A1, SLC16A11, SLC16A12, SLC16A7, SLC16A9, SLC17A7, SLC1A1, SLC22A17, SLC22A31, SLC25A1, SLC25A10, SLC25A27, SLC25A29, SLC26A1, SLC26A8, SLC29A2, SLC2A10, SLC35G5, SLC36A4, SLC37A4, SLC38A10, SLC38A4, SLC43A1, SLC46A1, SLC4A2, SLC4A3, SLC4A7, SLC5A3, SLC5A5, SLC66A3, SLC6A13, SLC6A16, SLC6A20, SLC6A6, SLC7A11, SLC7A3, SLC7A6, SLC7A9, SLC8A2, SLC9C2, SLC9D1, SLCO2A1, SLCO4A1, SLCO4C1, SLIT3, SLITRK3, SMIM10, SMIM19, SMIM47, SMPDL3A, SNAI2, SNORC, SNTB1, SOCS1, SOCS3, SOHLH2, SOWAHB, SOX21, SPACA6, SPACA9, SPACDR, SPARC, SPATA17, SPATA20, SPEF1, SPEF2, SPIB, SPMAP1, SPON1, SPRED3, SPTBN2, SQLE, SRBD1, SRD5A2, SRD5A3, SREBF2, SRL, SRPX, SRRM1, SRRM3, SRRT, SSTR1, ST3GAL3, ST6GAL1, ST8SIA5, STAMBPL1, STAR, STARD6, STAT1, STK17B, STK31, STK36, STMN4, STOX1, STRC, STXBP6, SUCLG1, SULT1C4, SULT2A1, SULT2B1, SULT4A1, SUMF2, SYF2, SYN2, SYNE4, SYNGR3, SYNPO2L, SYT1, SYT11, SYT4, SYTL1, TAB1, TAC1, TAF15, TAL1, TAMM41, TANGO6, TARS2, TAS1R3, TAS2R4, TAS2R5, TBC1D8B, TBX15, TBX6, TBXAS1, TCAF1, TCAP, TCERG1L, TCHH, TCTN1, TELO2, TENM1, TENM4, TENT5B, TERT, TES, TFAP2E, TFB1M, TFPI, TGFA, TGFB2, TGOLN2, THAP10, THBS2, THBS4, THNSL1, THNSL2, THTPA, TIA1, TIGD4, TIMELESS, TIMM23B, TINCR, TKFC, TLCD1, TLCD3B, TLE5, TMC5, TMCO4, TMEFF2, TMEM119, TMEM150A, TMEM151A, TMEM160, TMEM169, TMEM171, TMEM177, TMEM187, TMEM218, TMEM220, TMEM231, TMEM26, TMEM260, TMEM38A, TMEM42, TMEM53, TMEM62, TMPRSS5, TMSB15B, TMSB4X, TMTC4, TNFRSF10D, TNFRSF12A, TNFRSF25, TNFRSF9, TNFSF4, TNNT1, TNRC6B, TNXB, TOMM20, TP53INP1, TPCN1, TPCN2, TPH1, TPP1, TPST1, TRAF5, TRAPPC5, TRAPPC6A, TRAPPC9, TRDMT1, TRIB1, TRIL, TRIM10, TRIM45, TRIM47, TRIM73, TRIM74, TRIP10, TRMT5, TRNT1, TRPM3, TRPS1, TRPV2, TSC22D3, TSEN15, TSEN2, TSPAN2, TSPOAP1, TSSK3, TTC12, TTC17, TTC39B, TTF2, TTLL12, TTYH1, TUBA8, TUBGCP5, TUSC1, TXK, TXNIP, TXNRD3, TYSND1, UBA52, UBA7, UBAP1L, UBE2A, UBE2H, UBE2L6, UBE2QL1, UBE2V2, UBL3, UBN2, UCP2, UFD1, UGT3A2, ULK2, UNC5A, UNKL, UPK1A, URB1, UROS, USP13, USP28, USP37, USP51, VARS1, VAT1L, VAX2, VEPH1, VGLL2, VIPR1, VSIG1, VSX1, VXN, WDR4, WDR47, WDR59, WDR77, WDR88, WDR93, WDSUB1, WFIKKN1, WFIKKN2, WIF1, WNT10B, WNT2, WNT2B, WNT5B, WNT8B, WNT9A, WWOX, XK, XKR5, XKR9, YBX2, YBX3, YDJC, YIF1A, YPEL3, YPEL5, YY2, ZBBX, ZBED6, ZBTB12, ZC3H6, ZDHHC1, ZDHHC17, ZEB2, ZFP2, ZFP36, ZFX, ZIC3, ZMAT1, ZMAT3, ZNF107, ZNF112, ZNF19, ZNF208, ZNF248, ZNF264, ZNF28, ZNF354C, ZNF367, ZNF385C, ZNF43, ZNF439, ZNF442, ZNF454, ZNF467, ZNF488, ZNF492, ZNF501, ZNF502, ZNF534, ZNF560, ZNF578, ZNF608, ZNF610, ZNF671, ZNF676, ZNF688, ZNF699, ZNF726, ZNF728, ZNF730, ZNF737, ZNF738, ZNF805, ZNF813, ZNF814, ZNF829, ZNF839, ZNF862, ZNF878, ZNF880, ZNF90, ZNF92, ZNF93, ZNF98, ZSCAN10, ZSWIM5
